Source: Rummagene, which extracts columns of genes from supplementary tables. Genes are given as human symbols even where the study used another organism, and not in the table's order.

Genes (20): F13A1, SCNN1G, PEX6, WDR11, PKD2L1, TNIP2, PCNT, MSH6, GNPTG, ROM1, MYH7, RAI1, SUGCT, CRELD1, COMP, MTNR1B, GRIP1, NEBL, LIPG, ROBO3
Column: MGG3-4-431-s001.docx-3-HGNC_gene_name
Caption: Data S1. Methods and results. Figure S1. Venn diagram showing the number and overlap of the SAPs’ genes. Benign = unique number of genes of the benign SAPs; pathogenic = unique number of genes of the pathogenic SAPs. (A) training data set. (B) validation data set. Figure S2. Overlap of the training and validation datasets with ExoVar, HumVar, SwissVar, and VariBench. (A) Overlap of the datasets for the pathogenic SAPs. (B) Overlap of the datasets for the benign SAPs. Figure S3. Receiver operating characteristic (ROC) curves of the logistic regression models and prediction scores on the validation dataset for alternative feature sets to PFS2. (A) Full ROC curve. The vertical dashed line at 0.86 corresponds to the specificity of PON‐P2 as estimated by the authors. (B) Same data as in (A), zoomed into the region where the lines of the ROC curve intersect the specificity threshold of 0.86. Figure S4. Distribution of values in pathogenic (P) and benign (B) variants for the 21 features not in PFS1, PFS2, or PFS3 on the training set and the trained prediction scores PolyPhen‐2, Condel, and CADD. (A) PolyPhen‐2. (B) Condel. (C) CADD. (D) Grantham. (E) accessibility. (F) secondary.structure.3. (G) secondary.structure.8. (H) PfamA. (I) AAindex.polarity. (J) AAindex.hydropathy. (K) AAindex.volume. (L) AAindex.composition. (M) AAindex.net.charge. (N) protein.age. (O) paralog.nr. (P) paralog.id. (Q) mouse.orth.nr. (R) mouse.orth.id. (S) expression. (T) degree. (U) centrality. (V) betweenness. (W) gene.length. (X) protein.length. Figure S5. Precision–Recall curves for all methods accessed in the main analysis. Figure S6. Prediction of logistic regression models, trained on the training set and predicted on the validation set. P = true disease class is pathogenic, B = true disease class is benign. The dotted red line corresponds to the threshold at the maximal Matthew's correlation coefficient to classify SAPs as pathogenic or benign. (A) PFS1 (class ~ GO.BP + evolutionary.rate + disordered.region); threshold = 0.577. (B) PFS2 (class ~ GO.BP + PROVEAN + SIFT + GERP + disordered.region); threshold = 0.557. (C) PFS3 (class ~ PON‐P2 + GO.BP + PROVEAN); threshold = 0.525. Figure S7. Distribution of feature values (and PolyPhen‐2, Condel, CADD) on subsets of the validation set based on the prediction overlap of PFS1, PFS2, PFS3, PON‐P2, and PROVEAN. SAP, single amino acid polymorphism; FP, SAPs falsely predicted pathogenic by all five methods; FN, SAPs falsely predicted benign by all five methods; TP, SAPs correctly predicted pathogenic by all five methods; TN, SAPs correctly predicted benign by all five methods. (A) PolyPhen‐2. (B) Condel. (C) CADD. (D) PON‐P2. (E) SIFT. (F) PROVEAN. (G) Grantham. (H) GERP. (I) evolutionary.rate. (J) disordered.region. (K) accessibility. (L) secondary.structure.3. (M) secondary.structure.8. (N) PfamA. (O) AAindex.polarity. (P) AAindex.hydropathy. (Q) AAindex.volume. (R) AAindex.composition. (S) AAindex.net.charge. (T) protein.age.  [...]

Genes (40): CEP120, APCDD1, CRELD1, PKD2L1, PMVK, DLST, GPR3, SLC25A32, PLBD1, TYR, ROBO3, JUP, DST, ACTN2, SHOC2, WDR11, TOP3B, RAI1, MAPKAPK2, HSPG2, TRPV4, GFAP, HDAC1, COMP, CDC123, PROK1, GNPTG, FUCA2, TRIP11, MDN1, IL17F, HHIP, MATN3, SNCB, PRKAG3, TNIP2, SCNN1G, PCNT, GH1, SPPL2C
Column: MGG3-4-431-s002.xlsx-Sheet1-HGNC; MGG3-4-431-s002.xlsx-Sheet1-Ensg
Caption: Table S5. “Difficult SAPs” (without SAPs from HGMD)  Click here for additional data file

Paper: PMC4947862
